Paper: PMC9859104
Source: Rummagene, which extracts columns of genes from supplementary tables. Genes are given as human symbols even where the study used another organism, and not in the table's order.

Column: genes-14-00135.nxml--Gene
Genes (7): HPS1, HPS5, HPS6, OCA2, SLC45A2, TYR, TYRP1
